Paper: PMC4298167
Source: Rummagene, which extracts columns of genes from supplementary tables. Genes are given as human symbols even where the study used another organism, and not in the table's order.

Column: fpls-05-00790.nxml--Abbreviations
Caption: features on 16 rice varieties belonging to seven different varietal groups (Tables 1 and **2**)  List of the root parameters analyzedROOTAELACTXASTELEACMANCMNMNCLNCF1NCF2
Genes (6): APELA, CWC22, GNE, NCF1, NCF2, NUCLEOLIN
